Paper: PMC9547073
Source: Rummagene, which extracts columns of genes from supplementary tables. Genes are given as human symbols even where the study used another organism, and not in the table's order.

Column: 41598_2022_20383_MOESM1_ESM.docx-0-Gene
Caption: USA. The list of genes and associated primer sequences are listed in Supplementary Table **1**  Supplementary Information
Genes (8): ELN FBN1 MMP2 TRPV4 GAPDH MMP3 MRC1 CCL18
